Paper: PMC5883539
Gene lists read by software from the paper's tables and supplementary files (Rummagene). Names were converted to human gene symbols, whatever the organism studied; row order is not kept.

Column: 13046_2018_737_MOESM6_ESM.xls-upregulated_in_Dp44mT_cells-Gene_names
Caption: data filtering, the analysis resulted in the identification of 2478 (DMSO), 2488 (DFO), and 249**6**  Up-regulated in Dp44mT-treated cells versus untreated. Differential expression was considered as significant if (1) a protein was present only in untreated or treated cells or (2) its normalised (according to the LFQ algorithm) intensity resulted in a statistical difference, as calculated by the welch’s t-test (t-test cut-off at p value = 0.0167). These data have been deposited to the ProteomeXchange Consortium (http://proteomecentral.proteomexchange.org/cgi/GetDataset) via the PRIDE (Vizcaíno et al., 2016 PubMed ID: 26527722) partner repository with the dataset identifier PXD007595. (XLS 537 kb)
Genes (355): AAGAB AAMDC AARS1 AATF ACP1 ACTG1 ACTN1 ACTN4 ADI1 AGPAT2 AKR1B1 AKR1C1 ALCAM ALDOA ANLN ANO10 ANXA1 ANXA5 ANXA6 AP1S1 AP2M1 ARAF ARIH1 ARL6IP4 ARPC5L ARRB1 ASF1B ATOX1 ATP1B3 ATP2A2 ATP2B1 ATP5F1A ATP5F1B ATP5MK ATP6V0D1 BANF1 BASP1 BID BLOC1S4 BOLA2 BOP1 BSG BTF3L4 BZW1 C5orf22 CACYBP CANX CAP1 CAV1 CBFB CBX3 CC2D1B CD44 CDK1 CEP43 CISD2 CKAP4 CLTC CNP COMMD4 CORO1A CORO1C COX5B CRIP2 CRKL CRYZL1 CSNK2A2 CSRP1 CST3 CSTB CSTF1 CYB5R3 DDOST DEGS1 DESI1 DHX8 DIAPH3 DIDO1 DNAJB11 DNASE2 DNPEP DPP3 DTD1 DUSP12 EBP EDC3 EEF1B2 EFHD2 EIF4A1 EIF4A2 EIF4A3 EIF4E EMC2 EMC3 ENO1 ENOX1 EPHX1 ERBIN ERO1A EXOC4 EXOSC8 FAHD1 FHL2 FKBP2 FKBP4 FLNB FLNC FNBP1L FUS FXR2 G6PD GALNT2 GCLM GDI2 GEMIN4 GET3 GFPT1 GGCT GIT1 GLRX GM2A GNAI2 GOLGA1 GPI GSTO1 GSTP1 GYS1 HACD3 HAT1 HK1 HK2 HLA-A HLA-B HM13 HMOX1 HPRT1 HSP90B1 HSPA5 HSPD1 HYOU1 IBA57 IFT25 INTS2 IPO13 IPO5 IRGQ KATNA1 KCTD5 KDSR KHSRP KIF11 KIF4A KIFC1 KPNA1 LAMB3 LAMC1 LARP4B LCP1 LDHA LEMD2 LGALS3BP LGMN LIMA1 LMAN1 LMAN2 LMNA LRRC39 LUC7L MADD MAP2K5 MARK2 MDH1 MGST1 MIF MKI67 MLEC MMGT1 MSN MT1E MT1X MTREX MYH9 NAGK NAMPT NAP1L1 NAPRT NARF NCK1 NDUFV2 NFKB2 NHERF1 NMNAT1 NOP58 NT5C2 NT5DC1 NUP160 NUP50 OAT OCIAD2 OGFOD1 OLR1 OR4X1 OSBP OSTC OXSR1 P4HA1 P4HA2 P4HB PALM2AKAP2 PAPSS2 PCBP2 PDCD10 PDIA3 PDLIM1 PEPD PGAM1 PGD PGK1 PGM1 PGM2L1 PGRMC1 PHB1 PIN4 PLIN2 PLIN3 PLOD2 PLPBP PMM2 PNKP PNP PPCS PPP2R5D PRDX1 PRKCSH PRMT1 PRPF3 PSAT1 PSMA1 PSMA3 PSMC6 PSMD4 PTBP1 PTGR2 PVR QSOX1 RAB35 RAB3IP RAB7A RAB8A RANBP9 RBM5 RBM8A RCN1 RFX7 RPN1 RRM2 RTN4 SAAL1 SAE1 SCARB2 SCYL1 SDF2L1 SEC11A SERPINB9 SF3B2 SFN SFPQ SFXN1 SGPL1 SHOC2 SLC1A5 SLC25A13 SLC25A24 SLC25A3 SLC25A32 SLC25A4 SLC25A5 SLC2A1 SLC3A2 SMG9 SMS SMTN SNRPD3 SNRPE SOAT1 SOD2 SPAG5 SPCS2 SPCS3 SRXN1 STAG2 STOML2 STX3 SUPT5H SYNGR2 SYPL1 TAF15 TAGLN2 TALDO1 TARS1 TAX1BP1 TBCEL TBL2 TDRKH TECR THOC7 THRAP3 TIPRL TMEM245 TMEM33 TMEM43 TMUB2 TMX2 TOMM40 TPI1 TRIM28 TRIP12 TSPO TSR2 TUBB3 TUBB6 TXNDC12 TXNDC17 TXNRD1 UAP1 UBE2I UBE2S UFD1 UGDH UGP2 UPF2 UQCRC1 USP11 USP8 VAV2 VDAC1 VDAC2 VIM VKORC1 VMP1 VPS25 VPS33A WARS1 WBP11 WBP2 WIPI1 XAB2 YIF1B YTHDC1 YWHAE YY1 ZCCHC8 ZFR ZNF428 ZWINT

Column: 13046_2018_737_MOESM5_ESM.xls-downregulated_in_Dp44mT_cells-Gene_names
Caption: and 2496 (Dp44mT) proteins. One hundred eight proteins were exclusively expressed in untreated/control cells, **5**  Down-regulated in Dp44mT-treated cells versus untreated. (XLS 721 kb)
Genes (474): AACS AARSD1 ABCE1 ABCF1 ABCF2 ABHD11 ACACA ACADM ACADVL ACAT1 ACIN1 ACO1 ACSL4 ADAM9 ADRM1 ADSS2 AGL AGPS AGR2 AHNAK AK2 AK3 AKR7A2 ALDH1B1 ALDH2 ALYREF ANP32E ANXA6 AP1M1 AP3M1 APLP2 ARAP1 ARCN1 ARHGAP18 ARHGAP29 ARHGEF1 ARHGEF2 ARPC1B ATIC ATXN10 ATXN2L AXL BAX BCAR1 BCCIP BROX BTF3 BUB3 BYSL C17orf75 C1QBP CAD CAPN1 CARM1 CASP8 CAVIN2 CD2AP CD2BP2 CD320 CDC123 CDC20 CDC42 CDC5L CDK2AP1 CFDP1 CHMP7 CHTF18 CIAO1 CIAO2B CKAP5 CMSS1 CNOT1 CNPY2 COA4 COA6 COMMD9 COPB1 COPG2 COPS2 COPS3 COPS6 COX17 CPNE1 CPNE3 CREBBP CRIM1 CRYZ CSDE1 CTNNA1 CWC27 CYCS CYP51A1 DAG1 DAP3 DCPS DDB1 DDX20 DDX21 DECR1 DHX29 DIMT1 DNAJA1 DNAJC10 DNMBP DNMT1 DPH2 DPY30 DPYSL2 DRG1 DRG2 DRP2 DST DSTN DUT DYNC1H1 DYNC1LI1 DYNC1LI2 ECHS1 ECI2 ECPAS EDIL3 EGFR EHBP1 EHD2 EIF1 EIF2A EIF2AK2 EIF2B3 EIF2B4 EIF2B5 EIF2D EIF3E EIF4G1 EIF4H EIF5 EIF5B ELOVL3 EPS8 EPS8L2 ERC1 ESAM ESYT1 ETF1 ETFA EXOC7 EXOSC7 F3 FADS2 FARSA FASN FAU FIS1 FLAD1 FLT1 FNDC3A FNDC3B FRG1 FTO G3BP1 GAK GART GAS6 GCN1 GINS4 GLMN GMPS GOLPH3 GOPC GRHPR GRWD1 GSDMD GSTCD GSTK1 GTF2H1 GTPBP3 H4C1 HADH HADHA HDAC2 HDLBP HEATR6 HECTD1 HERC4 HIBADH HINT2 HMBS HMGB3 HMGCS1 HS1BP3 HSD17B10 HSPA4L HSPBP1 HUWE1 IARS2 IDH1 IDH3B IFIT2 ILF3 IMPDH2 INF2 IPO11 IPO4 IPO7 IQGAP3 ITGA3 ITGA6 ITGB4 ITPA ITPK1 JAG1 KARS1 KEAP1 KPNA2 LARP1 LARS1 LDLR LIG1 LONP1 LPCAT1 LRPPRC LRRC40 LRRFIP2 LTV1 MAGEL2 MAN1B1 MAP1B MAP2K4 MAP4 MAP7D1 MAPK8 MAT2A MCCC1 MCM3 MCM4 MCM7 MDH2 ME1 MEA1 MLKL MMS19 MORF4L1 MRFAP1 MRPL23 MRPL28 MRPS17 MRPS18C MRPS22 MRPS27 MSH2 MSH6 MTHFD1 MTHFD1L MTMR14 MVP MYO6 NAA50 NAP1L1 NCAPD2 NCAPG NDE1 NDRG3 NDUFA10 NDUFA2 NDUFS3 NELFCD NGDN NGLY1 NIBAN2 NLN NOLC1 NR2C2AP NRP1 NSUN2 NSUN6 NUCB1 NUCLEOLIN NUDT1 NUMB NUP155 NUP210 OGFR OXCT1 P3H1 PABPN1 PAIP2 PAK4 PALLD PARP1 PARP4 PARVA PAWR PAXX PDS5A PEBP1 PFDN4 PFKM PGP PHAX PHLDA1 PHYHD1 PIK3C3 PIK3R2 PITPNA PKN1 PKN2 PKP2 PLD3 PMVK POLD1 POLD3 POLE3 POLE4 POLR1G POLR2D PPIF PPME1 PPP2R5E PPP4R1 PPP4R3A PRDX3 PRKCA PRKDC PRRC2C PSMC1 PSMC4 PSMD5 PSME3 PSME4 PSMG1 PSMG2 PTGES3 PTPN14 PUF60 PYCR2 PYGB PYGL RAB34 RAD50 RCSD1 RELCH RETSAT REXO2 RFC3 RFC4 RFC5 RIPOR1 RNH1 ROCK2 RPA1 RPL11 RPL13A RPL14 RPL15 RPL17 RPL18A RPL22 RPL23 RPL24 RPL27A RPL28 RPL31 RPL4 RPL7 RPS12 RPS18 RPS2 RPS24 RPS25 RPS29 RPS3A RPS4X RPS5 RPS6 RPS8 RPS9 RRP12 RUFY1 SACM1L SAMD4B SAMHD1 SDCBP SDR39U1 SEC23IP SEH1L SERBP1 SH3BGRL SH3GLB1 SHMT1 SHMT2 SLC27A1 SMARCAD1 SNAP23 SND1 SNW1 SNX5 SNX6 SORD SPC24 SPC25 SPTAN1 SPTBN1 SRM SRP68 SSB STAT1 STAT3 STX18 SUCLG2 SUGP1 SUMF2 SUMO1 TARDBP TBC1D2 TBC1D4 TBC1D9B TCEAL3 TELO2 TGFB1I1 TGM2 TIMM44 TLE3 TLN1 TMPO TNPO3 TNS3 TOM1L2 TOMM34 TP53RK TPP2 TRAP1 TRAPPC4 TRIM25 TRIM56 TRIP6 TRIR TRMT1 TRMT112 TRMT61A TSEN34 TSSC4 TTC4 TTK TUBB TUBB4B TUBGCP2 TUFM TYMS UBA3 UBA6 UBE2C UBE2T UBR4 UBTF UBXN4 UNC13D UNC93B1 UQCRC2 USP15 USP47 UTRN VPS33B WAPL WDHD1 WDR77 XPO4 XPO6 XRCC6 XRN2 XTBD1 YAP1 YTHDF2 ZC3H15 ZFP91 ZWILCH

Column: 13046_2018_737_MOESM3_ESM.xls-downregulated_in_DFO-Gene_names
Caption: We performed a proteomics analysis to investigate the effects of DFO and Dp44mT in MDA-MB-2**3**  Reports of statistical results, specifically up- and down- regulated proteins in DFO- or Dp44mT-treated cells with respect to control. Down-regulated in DFO- treated cells versus untreated. (XLS 618 kb)
Genes (410): AACS AARS1 AARSD1 ABCE1 ABCF1 ABCF2 ABHD11 ACIN1 ACLY ACO1 ACSL4 ADAM9 AGL AHNAK AK2 AK3 ALDH1B1 ALYREF AP1M1 AP2A1 AP2B1 AP3D1 APLP2 ARAP1 ARHGAP18 ARHGEF2 ARMC1 ASB7 ATIC ATXN10 ATXN2L AXL BAG2 BCAR1 BTF3 BYSL C19orf33 CAD CALB2 CAPRIN1 CARM1 CC2D1A CCAR2 CCDC124 CCDC22 CCN1 CD2AP CD320 CDC20 CDC42 CDC5L CDS2 CDV3 CFDP1 CHMP7 CIAO2B CKAP5 CLGN CLIC1 CMSS1 CNBP CNOT1 COA4 COX17 CREBBP CRIM1 CSDE1 CTNND1 CUL3 CWC27 CYCS CYP51A1 DAG1 DAP3 DDB1 DDX1 DDX17 DDX20 DDX21 DDX5 DEK DHX16 DHX29 DHX30 DIMT1 DLD DLGAP5 DNAJA1 DNAJB1 DNAJC10 DNAJC7 DNMBP DNMT1 DPH2 DRG1 DRG2 DRP2 DST DUT DYNC1H1 ECPAS EDC4 EDF1 EDIL3 EFTUD2 EHBP1 EHD2 EIF1 EIF2AK2 EIF2B2 EIF2B3 EIF2B5 EIF2D EIF3G EIF4G1 EIF4G2 EIF4H EIF5 EIF5B ELOVL3 EPHA2 EPS8L2 ERC1 ESAM ESYT1 EXOC7 EXOSC5 FADS2 FARSA FASN FAU FBP1 FHOD1 FIS1 FLAD1 FLNA FLT1 FMNL1 FNDC3A FNDC3B FRG1 FTO FUBP1 GALNT2 GAS6 GCLM GOLPH3 GOPC GRWD1 GSTCD GSTK1 GTF2F1 H4C1 HDLBP HEATR6 HECTD1 HMBS HMGB3 HMGCS1 HNRNPH1 HNRNPK HSPA8 HSPB1 HSPBP1 HSPH1 HUWE1 IMPDH2 IPO11 IQGAP3 ISCU ITGA3 ITGA6 ITGB4 ITPK1 JAG1 KEAP1 KIFBP KPNA2 LARP1 LARP4 LBR LDLR LGALS3BP LIG1 LONP1 LRPPRC LRRFIP2 LSM5 LSS LTV1 MACF1 MAGEL2 MAN1B1 MAP1B MAP2K4 MAP4 MAP7D1 MAPK8 MAT2A MAT2B MCCC1 MCM4 MCM7 ME1 MMS19 MORF4L1 MRFAP1 MRPL23 MRPL28 MRPS17 MRPS18C MRPS22 MRPS27 MSH2 MSH6 MTMR14 MVP NAP1L1 NCAPD2 NCAPG NDRG3 NDUFA10 NDUFA2 NDUFS3 NEDD4 NGDN NGLY1 NIBAN2 NOLC1 NR2C2AP NRP1 NSUN6 NUDT1 NUFIP2 NUMA1 NUMB NUP210 NUP62 OGFR PAGE5 PAK4 PARP4 PARVA PAWR PAXX PCBP1 PDLIM7 PDS5A PFAS PFDN6 PFKM PGP PHLDA1 PHYHD1 PIK3C3 PIK3R2 PKN1 PKP2 PLD3 PNMA2 POLD1 POLD3 POLE4 POLR1C POLR1G POLR2D POLR2I POMP PPP1R13L PPP2R3A PPP4R1 PPP4R3A PRKDC PRMT1 PRPF8 PRRC2C PSMD3 PSME3 PSME4 PSMF1 PTPN14 PTPN23 PUF60 PYCR2 PYGB RAB34 RAD50 RARS1 RBM39 RBM42 RCSD1 RFC4 RIPOR1 RPA1 RPL10A RPL11 RPL12 RPL13A RPL15 RPL18A RPL23 RPL23A RPL24 RPL27A RPL30 RPL31 RPL4 RPL7 RPL7A RPLP2 RPS16 RPS18 RPS2 RPS25 RPS29 RPS3A RPS4X RPS5 RPS7 RPS8 RPS9 RRP12 RTRAF RUFY1 SAP30BP SCOC SDR39U1 SERBP1 SF3A1 SF3A3 SF3B1 SH3GLB1 SHMT1 SLC1A5 SLC27A1 SLC39A14 SLC43A3 SLC75A1 SMARCAD1 SNAP23 SND1 SNRNP200 SNW1 SNX3 SNX6 SPART SPC24 SPC25 SPTAN1 SPTBN1 SRP14 SRP19 SRP68 SRP72 SRRM2 SRSF1 SRSF6 SRSF7 STAT3 SUGP1 SUMO1 TBC1D2 TBC1D9B TGFB1I1 TIMM50 TLE3 TLN1 TM9SF2 TMPO TMSB10 TMSB4X TNS3 TRAP1 TRAPPC4 TRIM25 TRIM28 TRIM56 TRIP10 TRIP6 TRIR TRMT1 TRMT112 TRMT61A TSEN34 TTC1 TTC4 TTK TYMS UBA3 UBE2C UBTF UCHL5 UNC13D UNC93B1 UQCRC2 USP5 UTRN VCP VPS33B VPS37B XPO4 XPO6 XPOT XTBD1 YAP1 YTHDF2 ZC3H15 ZC3H4 ZPR1 ZYX

Column: 13046_2018_737_MOESM4_ESM.xls-upregulated_in_DFO_ce-Gene_names
Caption: We performed a proteomics analysis to investigate the effects of DFO and Dp**4**  Up-regulated in DFO-treated cells versus untreated. (XLS 375 kb)
Genes (227): ABHD10 ACP1 ACTG1 ACTN1 ACTN4 ACTR2 ACTR3 AFG3L2 AGR2 AKAP12 ALDOA ANLN ANXA1 ANXA5 AP2A2 APIP ARG2 ARHGDIB ARL3 ARPC1A ATN1 ATOX1 ATP2B1 BANF1 BASP1 CALR CALU CAND1 CAP1 CAPG CAPZB CAVIN1 CD44 CDC42EP4 CDK1 CLTC CMAS CNP COL5A1 COPB1 CORO1C COTL1 CPOX CRKL CSNK2A2 CSTB CTSB CTSZ CYB5R3 CYC1 DCAF7 DCK DDAH1 DEGS1 DHCR7 DIS3 DPP3 DYNLL1 EEF2 EFHD2 EHD1 EIF1AD EIF4A3 EIF4E ELOC ENO1 ENO2 ERO1A ERP29 ETFB EXOC8 FEN1 FH FHL1 FHL2 FKBP2 FKBP5 FLNB FLNC FSCN1 FUS GAPDH GBE1 GDI2 GET3 GGCT GLRX GMDS GOT1 GPI GSTP1 GTF2I HARS2 HAT1 HK1 HK2 HPRT1 HSP90B1 HSPA4L HSPA5 HSPD1 IFT25 IGF2BP2 IL18 IPO5 IREB2 IRGQ ISG15 IST1 ITGA2 KDELR1 KIF11 KPNA1 LARS2 LDHA LIPA LMAN2 LMF2 LRRC20 LTA4H LYPLA2 MAP1S MBOAT7 MDH1 MIF MPC1 MS4A6A MSN MYH9 NAGK NAMPT NANS NCBP1 NCEH1 NFKB2 NHERF1 NT5C2 OAT OXSR1 P4HA1 P4HA2 P4HB PAFAH1B1 PAICS PALM2AKAP2 PAPSS1 PAPSS2 PDIA3 PDIA4 PEA15 PFKL PFKP PGK1 PGM1 PITHD1 PLIN3 PLOD1 PLOD2 PLS3 PNP PNPLA2 POLR2A PPIC PPP1R3A PRDX1 PRDX6 PRKAB1 PRKCSH PRMT1 PROCR PRPS1 PSIP1 PSMB1 PSMB4 PTRH2 PTX3 RAB13 RAB30 RAB35 RAB5C RBBP5 RBM8A RHOC ROCK1 RRM2 RTF2 RTN4 SAMD9 SBNO1 SDF4 SEC61A1 SEMA4B SERPINB6 SERPINB9 SFN SH3GL1 SLC2A1 SMYD4 SNRNP70 SOD2 SSU72 SYNJ2 TFRC TJAP1 TPI1 TPM1 TPT1 TRIM21 TRIOBP TSC22D1 TUBB3 TUBB6 TXNDC17 TXNL1 TXNRD1 UAP1 UBE2G1 UBE2N UCHL3 UGP2 UQCRC1 VDAC1 VDAC2 VIM WDR1 YWHAE ZC3HAV1L
